Gene lists read by software from the paper's tables and supplementary files (Rummagene). Names were converted to human gene symbols, whatever the organism studied; row order is not kept.

Genes (104): A1BG, ABCA5, ADAM9, ADORA2B, ALDH3B1, ANXA1, ANXA2, AXL, B2M, BMP4, BST2, C5, CARTPT, CD109, CD55, CD58, CDA, CEACAM6, CLEC2B, COL11A1, COL17A1, COL28A1, COL5A1, COMP, COTL1, CTSB, CTSS, CXCL10, CXCL5, CXCL9, DIAPH3, EDNRA, EFNA2, ELF4, EPHA2, FBN1, FGFBP1, FN1, FSTL1, GREM1, GZMB, HAVCR1, HBEGF, HLA-B, HRH1, HRNR, IFI35, IL13RA2, IL4, INHBA, ITGB3, ITGB6, LAMC2, LCN2, LGALS1, LGALS3, LIPG, LIPH, LPA, LTBP2, MICB, MMP14, MMP2, MMP28, MST1R, MT1G, NELL2, NRP2, OAS1, OAS3, PGLYRP3, PIK3R2, PKP1, PLAC8, PLAU, PLAUR, PPARG, PRDM1, PRSS3, PYGB, QPCT, RABGEF1, RAC2, RAP2B, S100A14, SEMA7A, SERPINB3, SERPIND1, SERPINE1, SLAMF9, SLC22A3, SLPI, SYT11, TCN1, THBS2, TMEM176A, TMEM176B, TNFAIP6, TNFSF11, TREM1, TWIST1, UBASH3B, UCP2, ULBP3
Column: Table4.xlsx-CDG-gene

Genes (8): A1BG, ABCA5, C5, COL28A1, HRNR, LPA, PIK3R2, RABGEF1
Column: Table4.xlsx-CDPG-gene

Genes (84): ADAM9, ADORA2B, ALDH3B1, ANXA1, ANXA2, AXL, B2M, BMP4, BST2, CD109, CD55, CD58, CDA, CEACAM6, CLEC2B, COL11A1, COL17A1, COL5A1, COMP, COTL1, CTSB, CTSS, CXCL10, CXCL5, CXCL9, DIAPH3, EDNRA, EFNA2, ELF4, EPHA2, FBN1, FGFBP1, FN1, FSTL1, GREM1, GZMB, HAVCR1, HBEGF, HLA-B, HRH1, IFI35, INHBA, ITGB3, ITGB6, LAMC2, LCN2, LGALS1, LGALS3, LIPG, LIPH, LTBP2, MICB, MMP14, MMP2, MMP28, MST1R, NRP2, OAS1, OAS3, PGLYRP3, PKP1, PLAC8, PLAU, PLAUR, PPARG, PRDM1, PYGB, RAC2, RAP2B, S100A14, SEMA7A, SERPINB3, SERPINE1, SLAMF9, SLC22A3, SLPI, TCN1, THBS2, TNFAIP6, TNFSF11, TREM1, TWIST1, UBASH3B, ULBP3
Column: Table4.xlsx-CDRG-gene

Paper: PMC12141296
